Paper: PMC5711943
Source: Rummagene, which extracts columns of genes from supplementary tables. Genes are given as human symbols even where the study used another organism, and not in the table's order.

Column: 41598_2017_16846_MOESM2_ESM.xlsx-Feuil1-Unnamed_7
Caption: Fifty-five patients were identified with pathogenic DFNB1 variants (Supplementary Tables **2**)  Supplementary Table 2
Genes (19): ACTG1 ADGRV1 CDH23 GJB2 LOXHD1 MYO15A MYO7A OTOA OTOF POU4F3 SLC26A4 SMPX STRC TECTA TJP2 TMC1 TMPRSS3 USH1C USH2A

Column: 41598_2017_16846_MOESM2_ESM.xlsx-Feuil1-Additional_pathogenic_variant
Caption: Fifty-five patients were identified with pathogenic DFNB1 variants (Supplementary Tables **2**)  Supplementary Table 2
Genes (7): CABP2 EPS8L2 GJB2 MYO15A OTOG SLC26A4 STRC
